Paper: PMC9188338
Source: Rummagene, which extracts columns of genes from supplementary tables. Genes are given as human symbols even where the study used another organism, and not in the table's order.

Column: nss-14-1075.nxml--TWB
Caption: group (Figures 2 and 3), and 14 variants we identified in the CM group (**Table 3**)  Association Between Insomnia Subgroups: EM, CM, MA, and MoA0.015IQCG0.022BCAS3SLC38A10CASC15LINC01933RELNNRF1FAM81ASLC35F3DSCAML1ZC3H12BMICA0.024SAMD12-AS1USP47KIF26BALAS2HKDC1FLGLINC02275FAM107BSYT16LINC02115MAP3K40.059
Genes (18): ALAS2, BCAS3, DRC9, DSCAML1, FAM107B, FAM81A, FLG, HKDC1, KIF26B, MAP3K4, MICA, NRF1, RELN, SLC35F3, SLC38A10, SYT16, USP47, ZC3H12B
